Paper: PMC8957905 (part 1 of 3)
Source: Rummagene, which extracts columns of genes from supplementary tables. Genes are given as human symbols even where the study used another organism, and not in the table's order.

Column: Table1.XLSX-Input-Mouse
Caption: Click here for additional data file
Genes (2363): A2M, AAK1, AARD, ABAT, ABCA1, ABCB1, ABCC4, ABCC9, ABCG2, ABCG4, ABHD2, ABHD3, ABHD8, ACER2, ACER3, ACHE, ACLY, ACSL3, ACSL5, ACSL6, ACSS2, ACTA2, ACTN1, ACTN4, ACTR10, ACTR3B, ACVR1C, ACVRL1, ADAM10, ADAM12, ADAM17, ADAM22, ADAM23, ADAM9, ADAMTS1, ADAMTS5, ADAMTS9, ADAP2, ADARB2, ADCY2, ADCY5, ADCY7, ADCY9, ADD2, ADIPOR1, ADIPOR2, AEBP1, AFAP1L2, AFF1, AFF3, AGA, AGPAT5, AHCYL1, AHI1, AHNAK, AHR, AIF1, AIF1L, AIFM3, AJAP1, AK2, AK4, AK5, AKAP13, AKAP19, AKAP5, AKR1B1, AKR1B10, ALDH1L2, ALDH5A1, ALDOC, ALG5, ALOX5AP, AMDHD2, AMOTL1, AMPD2, AMPD3, AMPH, AMY1A, ANAPC1, ANG, ANKRD12, ANKRD13A, ANKRD13D, ANKRD28, ANKRD29, ANKRD34B, ANKRD6, ANKS1B, ANLN, ANO4, ANO6, ANP32B, ANP32E, ANXA1, ANXA11, ANXA2, ANXA3, ANXA4, ANXA7, AP1S2, APAF1, APCDD1, APLNR, APLP1, APLP2, APOD, APOOL, APRT, AR, ARAF, ARAP3, ARF6, ARHGAP11A, ARHGAP12, ARHGAP17, ARHGAP18, ARHGAP20, ARHGAP25, ARHGAP29, ARHGAP30, ARHGAP31, ARHGAP6, ARHGDIA, ARHGDIG, ARHGEF4, ARHGEF7, ARHGEF9, ARMC8, ARMH4, ARPC1B, ARPC2, ARPC3, ARPC5, ARPP21, ARRDC4, ARSG, ASAH1, ASAH2, ASB13, ASNSD1, ASPH, ASXL1, ASXL3, ATAD1, ATAD2, ATCAY, ATF1, ATF5, ATF7IP, ATG2B, ATG4A, ATG4C, ATL1, ATL2, ATP13A3, ATP1A2, ATP1A3, ATP1B1, ATP2A2, ATP2B2, ATP2C1, ATP6V0E1, ATP6V1G2, ATP7A, ATP8A1, ATP8B1, ATP9A, ATPAF1, AUH, AXL, AZIN1, B2M, B3GALT1, B3GAT1, B4GALNT4, BACH1, BAG4, BAIAP3, BAK1, BAMBI, BANF1, BAX, BBOX1, BBS4, BCAN, BCKDHB, BCL10, BCL11A, BCL11B, BCL2L11, BCL7A, BEND6, BEX2, BEX4, BGN, BICC1, BICD1, BIN3, BLNK, BLVRB, BMERB1, BMP2K, BMP5, BMPER, BNIP2, BRCA1, BRI3BP, BRIX1, BRSK2, BRWD1, BTBD3, BTG1, BTRC, BZW1, C14orf39, C16orf54, C1GALT1, C1QA, C1QB, C1QC, C1QL3, C1QTNF12, C1QTNF4, C1orf216, C1orf54, C21orf91, C2orf69, C3AR1, C4A, C4orf33, C6orf62, CA10, CA11, CA13, CA3, CA7, CABLES1, CABLES2, CACNA1B, CACNA2D1, CACNA2D2, CACNA2D3, CACNB4, CACNG2, CADM2, CADPS, CALB1, CALCA, CALCRL, CALN1, CALU, CALY, CAMK1, CAMK1G, CAMK2A, CAMK2G, CAMK2N1, CAMK4, CAMKK1, CAMSAP1, CAMTA1, CAND1, CAP1, CAP2, CAPG, CAPN10, CAPN2, CARD19, CARTPT, CASK, CASKIN1, CASP12, CASP3, CASP6, CASP7, CASP8, CAV1, CAV2, CAVIN1, CAVIN3, CBLN1, CBLN2, CBLN4, CBR3, CBX6, CCDC112, CCDC127, CCDC184, CCDC25, CCDC80, CCDC85A, CCDC86, CCDC91, CCK, CCN2, CCND1, CCND2, CCND3, CCNE2, CCNG1, CCNH, CCNT2, CCNY, CCR5, CCT4, CD151, CD180, CD300C, CD300LB, CD300LF, CD302, CD34, CD44, CD53, CD68, CD83, CD84, CD86, CD9, CD93, CD99L2, CDC14A, CDC20, CDC42, CDC42SE1, CDC50A, CDCA4, CDCA8, CDH10, CDH4, CDH5, CDH7, CDH8, CDK14, CDK2, CDK4, CDK5R1, CDK5R2, CDK7, CDKL2, CDKN1A, CDKN1C, CDKN2C, CDS1, CDT1, CEBPB, CEBPD, CELA1, CELF4, CEMIP2, CEND1, CENPK, CENPL, CENPQ, CEP192, CEP97, CFH, CFLAR, CGGBP1, CHD5, CHD6, CHEK1, CHGA, CHGB, CHIC1, CHIC2, CHL1, CHN1, CHN2, CHPT1, CHRNA7, CHST10, CHST11, CHST2, CHSY1, CIAO2A, CIB1, CIB2, CIDEA, CISD1, CIT, CKAP2L, CKAP4, CKLF, CKS1B, CKS2, CLASP2, CLDN10, CLDN5, CLEC7A, CLGN, CLIC1, CLIP1, CLMN, CLN5, CLSTN1, CLSTN2, CLSTN3, CLVS2, CMPK1, CMPK2, CMTM3, CMTM5, CMTM6, CNDP2, CNIH4, CNN3, CNNM1, CNOT4, CNOT6, CNR1, CNTN4, CNTN6, CNTNAP2, CNTNAP4, COL12A1, COL14A1, COL16A1, COL19A1, COL1A2, COL25A1, COL3A1, COL4A1, COL4A2, COL4A5, COL5A1, COL5A2, COL5A3, COL6A1, COL6A3, COL8A1, COLEC12, COLGALT1, COPS9, CORO1A, COTL1, CP, CPEB3, CPLX1, CPLX2, CPNE3, CPNE4, CPOX, CPSF6, CPT1A, CRABP1, CRBN, CREBZF, CREG2, CRELD2, CREM, CRH, CRHBP, CRIP1, CRIP2, CRLF2, CRTAC1, CRTAP, CRYL1, CRYZL1, CSF1, CSF1R, CSF2RA, CSF2RB, CSMD3, CSNK1G3, CSRNP3, CSRP2, CSTB, CSTPP1, CTDSP2, CTNNA1, CTSA, CTSB, CTSC, CTSD, CTSH, CTSS, CTSV, CTSZ, CTTN, CTTNBP2NL, CTXN2, CUL2, CUL3, CUL4B, CUX2, CX3CL1, CX3CR1, CXADR, CYB5R3, CYBA, CYBB, CYFIP1, CYFIP2, CYGB, CYLD, CYP1B1, CYP46A1, CYP4V2, CYP4X1, CYP51A1, CYRIB, CYSLTR1, CYYR1, DAB1, DAB2, DACH1, DACT3, DAP, DBF4, DBP, DCAF5, DCC, DCLK1, DCLK3, DCN, DCP2, DCTN4, DCUN1D4, DCUN1D5, DCX, DDAH1, DDHD1, DDIT3, DDO, DDOST, DDR2, DDX19A, DDX21, DDX25, DDX39A, DDX46, DECR1, DEF6, DENND11, DENND5B, DEPDC7, DERA, DERL1, DERL2, DGKB, DGKG, DGKK, DHCR24, DHCR7, DHFR, DHRS1, DHRS3, DHX40, DIAPH2, DIAPH3, DICER1, DIPK1B, DIPK2A, DIRAS2, DIS3, DISP2, DIXDC1, DLAT, DLEU7, DLG2, DLG4, DLGAP2, DLK1, DMRTA1, DNA2, DNAJB11, DNAJC1, DNAJC12, DNAJC21, DNAJC27, DNAJC28, DNAJC3, DNAJC6, DNER, DNM1, DNM3, DOCK3, DOCK7, DOCK8, DPM1, DPP6, DSCAM, DSN1, DTD1, DTX3L, DTYMK, DUSP1, DUSP3, DUSP6, DYNC1I1, DZIP1, DZIP3, EBF1, EBF2, EBF3, ECE2, ECPAS, ECRG4, ECSCR, EDEM1, EDIL3, EEF1D, EEIG2, EFEMP1, EFHD1, EFNA3, EFNB3, EGFL6, EGFR, EGR1, EGR3, EHD1, EHD2, EHD4, EIF1AX, EIF1AY, EIF2AK2, EIF4A1, EIF4E2, EIF4EBP1, EIF4EBP2, EIF5A2, ELAC1, ELAPOR1, ELAVL1, ELAVL2, ELAVL3, ELAVL4, ELF1, ELFN2, ELK3, ELMOD1, ELOA, ELOC, ELOVL4, ELOVL6, ELOVL7, EMCN, EML1, EMP1, EMP2, EMP3, ENDOU, ENHO, ENOPH1, ENPP1, ENPP2, ENPP5, ENPP6, ENTPD3, ENTREP2, EPB41L3, EPHA4, EPHA5, EPHA7, EPHB1, EPHX4, EPM2AIP1, EPS8, ERAP1, ERGIC1, ERLEC1, ERMN, ERO1A, ESAM, ESD, ESR1, ESRRG, ETF1, ETNK1, ETS1, ETV1, ETV6, EXOC3, EXOC6, EXTL2, EYA4, EZH2, EZR, F11R, F13A1, F3, FA2H, FABP3, FABP5, FABP7, FAIM2, FAM110B, FAM110D, FAM111A, FAM114A1, FAM120A, FAM120B, FAM131B, FAM13A, FAM149A, FAM163B, FAM169A, FAM174A, FAM241B, FAM76B, FAM81A, FAR1, FAT3, FBLN5, FBN1, FBXL16, FBXL2, FBXO30, FBXO41, FBXO44, FBXO45, FBXO5, FBXO9, FBXW7, FCER1G, FCGR1A, FCGR2A, FCGR2B, FDFT1, FDPS, FEN1, FERMT3, FEZ1, FGD4, FGF11, FGF12, FGF13, FGF14, FGF9, FGFR2, FGFRL1, FGL2, FIGN, FILIP1L, FKBP1B, FKBP5, FKBP7, FKBP9, FLI1, FLNA, FLRT1, FLT1, FLT3, FLYWCH1, FLYWCH2, FMOD, FN1, FNDC3A, FNDC3B, FNDC5, FNIP2, FOS, FOSL2, FOXC1, FOXD1, FOXP1, FOXP2, FRMD5, FRRS1, FRZB, FSTL1, FSTL5, FTL, FUNDC2, FUT9, FXR1, FXYD5, FXYD7, FYRD1, FZD2, FZD6, FZD7, G2E3, G6PD, GABARAPL1, GABRA1, GABRA2, GABRA3, GABRA5, GABRB2, GABRB3, GABRG1, GABRG2, GAD1, GAD2, GADD45A, GADD45B, GADD45G, GAL, GALK1, GALNS, GALNT12, GALNT13, GALNT2, GALNT4, GALNT6, GALNT7, GAS2L3, GASK1B, GBA1, GBP4, GCC2, GCH1, GCNT2, GDA, GDAP1, GDPD1, GFAP, GFRA1, GGH, GGPS1, GHDC, GHR, GIGYF2, GJC1, GJD2, GLA, GLCCI1, GLIPR1, GLIS3, GLO1, GLRA1, GLRA2, GLRB, GLS2, GMFG, GMNN, GMPS, GNA13, GNAI1, GNAI2, GNAI3, GNAZ, GNB1, GNB5, GNG12, GNG13, GNG2, GNG3, GNG4, GNG5, GNG8, GNL1, GNS, GOLM1, GOLT1B, GOT1, GPAM, GPC5, GPC6, GPD1, GPM6A, GPM6B, GPR101, GPR107, GPR135, GPR162, GPR22, GPR34, GPR61, GPR68, GPR83, GPR85, GPRASP1, GPRC5B, GPRIN2, GPSM3, GPX1, GPX7, GPX8, GREB1, GREB1L, GRIA2, GRIA3, GRIA4, GRID1, GRIK1, GRIN1, GRIN3A, GRIP1, GRK2, GRK5, GRM3, GRM5, GRM7, GRN, GSDME, GSPT1, GSPT2, GTF2F2, GUCY1A1, GUCY1B1, GUSB, H1-2, HABP4, HAGHL, HAP1, HAPLN1, HAPLN4, HAUS4, HBEGF, HCK, HDAC11, HDAC2, HDLBP, HEATR5A, HECW1, HECW2, HELLS, HERC2, HERC3, HERC6, HEXA, HEXB, HFE, HHATL, HHEX, HHIP, HIF1A, HINT3, HIP1, HK2, HLA-B, HLA-DQA1, HLF, HM13, HMBS, HMGA2, HMGB2, HMGCR, HMGCS1, HNMT, HNRNPAB, HNRNPD, HNRNPF, HNRNPUL2, HOMER2, HOOK1, HOXA10, HOXB5, HOXB6, HOXC11, HPCA, HPCAL4, HPGD, HPGDS, HS3ST1, HS3ST2, HS6ST2, HSD11B1, HSD3B7, HSPA12A, HSPA1A, HSPA4, HSPA4L, HSPA5, HSPB1, HSPB6, HSPB8, HSPH1, HTATIP2, HTR2C, HTR7, HTRA3, HYCC2, ICA1, ID1, ID2, ID3, ID4, IDH3A, IDI1, IDUA, IER2, IER3, IER5, IFI30, IFI35, IFIH1, IFIT2, IFITM1, IFITM2, IFNAR1, IFNAR2, IFNGR1, IFRD1, IFT70A, IGDCC4, IGF1, IGFBP2, IGFBP6, IGFBP7, IGSF1, IKBIP, IL10RB, IL13RA1, IL17RA, IL1RAP, IL1RAPL1, IL33, IL6R, IL6ST, ILDR2, ILK, IMPACT, INA, INCENP, INHBA, INPP4A, INPP4B, INSIG1, INSYN2B, INTS10, IQCB1, IQGAP1, IQSEC3, IRAK4, IRF8, IRF9, IRGM, ISLR, ITGA6, ITGA8, ITGAM, ITGAV, ITGB1, ITGB2, ITGB3BP, ITGB5, ITIH3, ITPRID2, ITSN1, JAG1, JAKMIP1, JAM2, JMY, JPH3, JPH4, JPT1, JUN, KALRN, KANK2, KANK3, KANK4, KATNAL1, KAZALD1, KBTBD7, KBTBD8, KCNA4, KCNAB1, KCNAB2, KCNC1, KCNC2, KCNC3, KCND2, KCND3, KCNG4, KCNH2, KCNH8, KCNIP1, KCNIP4, KCNJ12, KCNJ14, KCNJ3, KCNK6, KCNMA1, KCNMB2, KCNN2, KCNQ2, KCNQ5, KCNS2, KCNT1, KCNT2, KCTD10, KCTD21, KCTD4, KCTD7, KCTD8, KDELR2, KDR, KHDRBS2, KIAA0040, KIAA0319, KIAA0408, KIAA1217, KIAA1549L, KIAA1958, KIDINS220, KIF21A, KIF22, KIF3A, KIF3C, KIF5A, KIFAP3, KIFC2, KIRREL3, KITLG, KLC1, KLF10, KLF2, KLF4, KLF5, KLF6, KLHL1, KLHL15, KLHL4, KLHL6, KPNA2, KPNB1, KRAS, KRR1, L1CAM, LACTB2, LAIR1, LAMB1, LAMB2, LAMC1, LAMP2, LANCL1, LAPTM5, LASP1, LBH, LCN2, LCP1, LDB2, LDHA, LDLR, LDLRAP1, LETM1, LGALS1, LGALS3, LGALS3BP, LGALS9, LGI1, LGI3, LGMN, LGR5, LHFPL2, LHFPL4, LHFPL5, LHFPL6, LIG1, LIMA1, LIMD2, LIMK1, LIN7A, LIN7B, LIN9, LIPA, LITAF, LIX1L, LMAN1, LMBRD1, LMNA, LMNB1, LMO2, LMO3, LMTK2, LNPK, LONRF2, LONRF3, LOXL2, LOXL3, LPAR1, LPAR6, LPCAT1, LPCAT3, LPL, LPP, LPXN, LRATD1, LRCH1, LRFN5, LRIG2, LRP1, LRP10, LRP11, LRP1B, LRRC3B, LRRC4, LRRC49, LRRC4C, LRRC8A, LRRFIP1, LRRK1, LRRTM1, LRRTM2, LRRTM3, LRRTM4, LSAMP, LSS, LTBP1, LTBR, LUM, LUZP1, LXN, LY6E, LY6H, LY86, LY96, LYN, LYNX1, LYPD1, LYPD6B, LYSMD4, LZTFL1, MACROD1, MAD2L1, MAF, MAFB, MAGEE1, MAGI1, MAL2, MAN1A1, MAN2A1, MAN2B1, MANBA, MANEAL, MANF, MAP2K3, MAP2K4, MAP3K3, MAP3K9, MAP6D1, MAPK1, MAPK10, MAPK8, MAPK8IP2, MAPKAPK2, MAPRE1, MAPRE2, MAPT, MARCKS, MARK1, MATK, MATN2, MAVS, MBD2, MBLAC2, MCF2, MCL1, MCM2, MCM3, MCM4, MCM5, MCM6, MCM7, MCUB, MDFIC, MDGA2, MDH1, MECP2, MED12L, MED13, MED14, MED25, MEF2C, MEMO1, MERTK, MFAP5, MFSD1, MFSD11, MFSD6, MGA, MGP, MGST1, MGST3, MICAL1, MID1, MIDN, MIGA1, MINAR1, MKI67, MKLN1, MKNK2, MKRN1, MKRN3, MKX, MLEC, MMP14, MMRN2, MN1, MOSMO, MOSPD2, MPEG1, MPP3, MPPED2, MRAP2, MRC1, MRE11, MRPL33, MRPL35, MRPL52, MRPS14, MRPS6, MS4A6A, MSMO1, MSN, MSRB3, MT1E, MT1H, MT3, MTDH, MTMR7, MTPN, MTUS2, MTX3, MVD, MVP, MXRA7, MXRA8, MYADM, MYCBP2, MYH14, MYH9, MYL11, MYLIP, MYLK, MYO1B, MYO1C, MYO1F, MYO6, MYPOP, MYT1L, NAIP, NALCN, NALF1, NANS, NAP1L1, NAP1L2, NAP1L3, NAP1L5, NAPB, NAPG, NASP, NAV2, NCALD, NCAPD2, NCAPG2, NCAPH, NCDN, NCF1, NCF2, NCKAP1L, NCOA7, NCOR1, NCS1, NDRG3, NDRG4, NDST1, NDUFS4, NECAB1, NECAB2, NECAB3, NECAP1, NECTIN3, NEDD1, NEDD4, NEDD4L, NEFH, NEGR1, NEK1, NEK6, NELL1, NES, NET1, NEUROD1, NEXMIF, NFATC1, NFATC2, NFE2L2, NFKBIA, NFKBIE, NFKBIZ, NHLRC1, NHP2, NHSL1, NIBAN1, NIBAN2, NICN1, NINJ1, NIPA1, NIPA2, NIPAL2, NIPAL4, NIPSNAP1, NKAIN2, NKIRAS1, NKRF, NLGN1, NLN, NLRC3, NLRC5, NME2, NMI, NMRAL1, NMT1, NOS1, NOS3, NOTCH1, NOTCH2, NOTCH3, NOTCH4, NOVA1, NOX4, NPB, NPL, NPNT, NPR3, NPTX1, NPY5R, NQO2, NR2F2, NRARP, NRAS, NRCAM, NRG3, NRIP2, NRIP3, NRN1, NRP1, NRP2, NRXN1, NSDHL, NSF, NSMCE1, NT5DC1, NT5E, NTAQ1, NTM, NTN1, NTNG1, NTRK2, NTSR2, NUAK2, NUDT11, NUDT6, NUP160, NUP93, NUPR1, NUS1, NXPH1, OCLN, ODC1, OGFRL1, OGN, OLFM3, OLFML3, OPA1, OPALIN, OPCML, OPRK1, OPRL1, OSBPL1A, OSBPL6, OSMR, OSTF1, OTUD1, OTULINL, P2RX7, P2RY13, P2RY14, P4HA3, P4HB, P4HTM, PABPC1, PACSIN1, PADI2, PAIP1, PAK1, PAK3, PAK5, PANK1, PANX2, PAOX, PAPOLA, PAPPA, PAPSS2, PARD3B, PARM1, PARP12, PARP14, PARP3, PARP9, PARVB, PATJ, PBK, PBXIP1, PCDH10, PCDH11X, PCDH11Y, PCDH20, PCDH7, PCDH8, PCDH9, PCGF6, PCLAF, PCLO, PCMT1, PCNA, PCNX2, PCOLCE, PCP4, PCP4L1, PCSK1N, PCSK2, PDCD6IP, PDE10A, PDE3B, PDE5A, PDGFRA, PDGFRB, PDGFRL, PDIA3, PDIA6, PDK1, PDLIM4, PDLIM5, PDPN, PDS5B, PDXP, PDZD8, PEG3, PER1, PEX13, PF4, PFDN2, PFN1, PGD, PGLS, PGM2, PGM2L1, PGPEP1, PGR, PGRMC2, PHF10, PHLDB2, PI4K2B, PIGA, PIGM, PIM2, PIP5K1B, PIPOX, PITPNM1, PITPNM3, PJA1, PJA2, PKD2L1, PKIG, PKN2, PLA2G7, PLAC8, PLAT, PLAUR, PLBD1, PLCB1, PLCB4, PLCE1, PLCG2, PLCXD3, PLEC, PLEK, PLEKHA1, PLEKHA8, PLEKHG2, PLEKHH1, PLEKHM1, PLEKHO1, PLIN2, PLK4, PLOD1, PLOD2, PLP2, PLPP5, PLS1, PLSCR1, PLXDC2, PLXNB2, PLXNC1, PMEPA1, PMP22, PNCK, PNKD, PNMA2, PNMA8B, PNP, PNPLA7, PODXL, POFUT2, POGLUT3, POLA1, POLB, POLD4, POU4F1, PPARGC1A, PPARGC1B, PPFIBP1, PPIB, PPIC, PPIG, PPIP5K1, PPM1A, PPM1L, PPP1R14B, PPP1R2, PPP1R9A, PPP2R1B, PPP2R2B, PPP3CA, PPP3CB, PPP4R1, PPTC7, PRC1, PRCP, PRDX1, PRDX4, PRDX6, PREPL, PRG4, PRKACB, PRKAG2, PRKAR1B, PRKAR2B, PRKCD, PRKCE, PRKCH, PRKCZ, PRLR, PROS1, PRPF40A, PRR18, PRRG1, PRRT1, PRRT3, PRRX1, PRSS23, PSD2, PSD3, PSIP1, PSME1, PSME2, PTBP1, PTCHD1, PTGDS, PTGER2, PTGFRN, PTGR1, PTGS1, PTPN1, PTPN12, PTPN3, PTPRB, PTPRC, PTPRG, PTPRN2, PTPRT, PTTG1IP, PTX3, PVALB, PWWP3B, PXN, PYCARD, PYGL, RAB27B, RAB2B, RAB31, RAB32, RAB33A, RAB37, RAB3A, RAB3C, RAB3IP, RAB40B, RAB5C, RAB6B, RAB8B, RAB9B, RABGAP1L, RAC1, RAC2, RACGAP1, RACK1, RAD23B, RAD51AP1, RADIL, RAI14, RALB, RALGAPA1, RALYL, RAMP2, RANBP6, RAP1B, RAP1GAP2, RAP2B, RAPGEF5, RARRES2, RASGEF1A, RASGRF1, RASGRP1, RASGRP2, RBBP6, RBBP8, RBFOX1, RBL1, RBM12, RBM3, RBM4B, RBMS1, RBMS2, RBP1, RBP4, RBPMS, RBPMS2, RCAN1, RCBTB2, RCN1, RDH10, REEP5, RELA, RELL1, RERG, RESF1, RESP18, REST, RFC4, RGL1, RGMB, RGS17, RGS19, RGS20, RGS4, RGS5, RGS7BP, RGS8, RHBDF1, RHBDL1, RHBDL3, RHOA, RHOBTB3, RHOC, RHOJ, RIF1, RILPL2, RIMKLA, RIMS1, RIMS2, RIMS3, RIOK3, RIPK1, RIPPLY2, RIT2, RNASE4, RNASEL, RND2, RNF112, RNF152, RNF157, RNF208, RNF214, RNFT1, RNH1, RNMT, RNPEP, ROR1, RPH3A, RPL10A, RPL13, RPL18, RPL22, RPL32, RPL35, RPLP0, RPRD1A, RPS18, RPS19, RPS2, RPS25, RPS27L, RPS6KA3, RPS6KA5, RPS6KA6, RPSA, RRAS, RRAS2, RREB1, RRM1, RRM2, RSAD2, RSPO2, RSU1, RTL8A, RTN1, RTP4, RUFY2, RUFY3, RUNDC3B, RUNX1T1, RUNX2, RWDD2A, RYR2, RYR3, S100A10, S100A11, S100A13, S100A4, S100A6, S1PR3, SACM1L, SAMD12, SAMD9L, SAMHD1, SAP30, SAR1A, SASH3, SAT1, SATB1, SAV1, SC5D, SCAI, SCAMP2, SCARA3, SCARB1, SCARB2, SCCPDH, SCN1A, SCN2A, SCN2B, SCN3A, SCN7A, SCN8A, SCPEP1, SCRN1, SCRN3, SDC1, SDC4, SDCBP, SDF2L1, SDF4, SEC11A, SEC24D, SEC61A1, SEC61B, SEC62, SEC63, SEH1L, SEL1L3, SELENOH, SEMA3D, SEMA3E, SEMA5A, SENP6, SENP7, SERBP1, SERHL2, SERP1, SERPINA3, SERPINB1, SERPINB6, SERPING1, SERPINH1, SERPINI1, SERTAD4, SETD5, SEZ6L2, SF3B1, SFMBT2, SFRP1, SFRP2, SFT2D2, SGIP1, SGK1, SGPL1, SGPP2, SGSM1, SH3BGR, SH3BGRL3, SH3D19, SH3GL2, SH3GLB1, SH3KBP1, SHCBP1, SHE, SHISA5, SHISA9, SHMT2, SHOX2, SHPRH, SHROOM2, SIAH2, SIKE1, SIN3B, SIPA1L1, SIRT3, SKAP2, SKI, SLAIN1, SLC10A3, SLC11A1, SLC12A4, SLC12A5, SLC12A9, SLC14A1, SLC16A2, SLC16A6, SLC17A6, SLC1A1, SLC1A2, SLC22A17, SLC24A2, SLC24A3, SLC25A12, SLC25A14, SLC25A20, SLC25A24, SLC25A36, SLC27A2, SLC29A4, SLC2A1, SLC2A13, SLC30A7, SLC31A1, SLC32A1, SLC34A3, SLC35D3, SLC35F1, SLC35F3, SLC35F4, SLC38A9, SLC39A1, SLC39A14, SLC39A8, SLC3A2, SLC40A1, SLC44A1, SLC44A2, SLC45A4, SLC48A1, SLC4A10, SLC4A4, SLC60A1, SLC6A1, SLC6A11, SLC6A15, SLC6A5, SLC6A6, SLC6A8, SLC7A10, SLC7A11, SLC7A2, SLC7A4, SLC7A5, SLC8A1, SLC8A3, SLC9A5, SLCO2B1, SLCO3A1, SLIT2, SLITRK1, SLITRK2, SLITRK4, SLK, SMAD3, SMAD5, SMAGP, SMARCA2, SMC2, SMC4, SMO, SMS, SNAP23, SNAP91, SNCA, SNPH, SNUPN, SNX16, SNX5, SNX7, SOAT1, SOCS2, SOCS6, SOD2, SORBS1, SORCS1, SORL1, SOS1, SOX11, SOX17, SOX4, SOX8, SPAG1, SPARCL1, SPATA6, SPCS3, SPECC1, SPEG, SPG21, SPHKAP, SPINT2, SPOCK1, SPOCK2, SPOCK3, SPP1, SPRY3, SPTLC2, SQLE, SRGN, SRI, SRR, SRSF7, SRXN1, SS18L1, SSBP1, SSBP2, SSR1, SSR4, SST, ST13, ST3GAL5, ST6GAL1, ST6GAL2, ST6GALNAC4, ST6GALNAC5, ST8SIA1, ST8SIA3, STAM2, STARD4, STARD8, STAT3, STAU2, STEAP2, STK17B, STK38L, STMN1, STMN3, STOM, STON1, STRBP, STT3A, STT3B, STX1B, STXBP1, STXBP5, STXBP5L, STXBP6, SUB1, SULF1, SULF2, SULT4A1, SUMF1, SURF4, SUSD2, SUSD4, SV2B, SVIL, SYBU, SYCE2, SYDE2, SYN1, SYN3, SYNGR1, SYNGR2, SYNGR3, SYNJ1, SYNPR, SYP, SYT1, SYT13, SYT16, SYT2, SYT7, SYT9, TACC3, TACR3, TAF7, TAF9B, TAFA1, TAPBP, TARDBP, TBC1D8B, TCEAL1, TCF19, TCIRG1, TCN2, TEAD1, TECR, TEK, TENT2, TENT5A, TENT5C, TESC, TET1, TFAM, TFDP1, TFPI, TGFBI, TGFBR1, TGFBR2, TGM2, THAP2, THBD, THBS1, THBS2, THNSL1, THRAP3, THRSP, THSD7A, THY1, TIAL1, TIMP2, TIMP3, TIPARP, TIRAP, TJP1, TLCD1, TLCD2, TLCD3B, TLN1, TLN2, TLR2, TM4SF1, TM7SF2, TMCC2, TMCC3, TMED3, TMED7, TMED8, TMEFF1, TMEFF2, TMEM106B, TMEM120A, TMEM123, TMEM130, TMEM140, TMEM14A, TMEM150C, TMEM151B, TMEM163, TMEM164, TMEM169, TMEM176A, TMEM176B, TMEM178A, TMEM179, TMEM179B, TMEM229A, TMEM229B, TMEM25, TMEM35A, TMEM43, TMEM59L, TMEM64, TMEM86A, TMOD3, TMPO, TMTC1, TMTC4, TMX4, TNC, TNFAIP1, TNFAIP2, TNFAIP8, TNFRSF11B, TNFRSF12A, TNFRSF1A, TNFRSF1B, TNK2, TNPO1, TOMM70, TOP2A, TOPBP1, TOR1AIP2, TOR2A, TOR3A, TOX2, TP53BP1, TPM2, TPM3, TPPP, TPPP3, TPRKB, TPX2, TRAM1, TRAM1L1, TRANK1, TRDMT1, TRHR, TRIM2, TRIM23, TRIM25, TRIM32, TRIM36, TRIM37, TRIM66, TRIM9, TRIP13, TRNP1, TRPC5, TRPM3, TSGA10, TSHZ2, TSPAN4, TSPAN7, TSPO, TSPYL1, TSPYL4, TSPYL5, TSSC4, TTC3, TTC39A, TTLL7, TUBA4A, TUBA8, TUBB, TUBG2, TWF1, TXN, TXNDC17, TXNIP, TXNRD1, TYROBP, UAP1L1, UBA6, UBAP2L, UBE2D3, UBE2E3, UBE2H, UBE2I, UBE2J1, UBE2L3, UBE2O, UBE2QL1, UBE2V2, UBE3A, UBL4A, UBLCP1, UBR1, UBR3, UFM1, UGDH, UGGT1, UGT8, UNC5B, UNC5D, UPP1, UPP2, UQCR10, USP1, USP11, USP13, USP14, USP15, USP24, USP29, USP30, USP31, USP33, USP53, USP9X, UTP18, UTP6, UVRAG, UXT, VAMP1, VAMP2, VAMP4, VAMP8, VAPB, VASN, VASP, VAT1, VCAM1, VCAN, VCL, VEGFD, VIM, VIP, VLDLR, VPS13A, VPS13C, VPS18, VRK1, VSIR, VSNL1, VSTM2A, VSTM2B, VWA1, VWA5A, VWC2, VWC2L, WAC, WAPL, WASF2, WDHD1, WDR1, WDR17, WDR26, WDR33, WDR37, WDR46, WDR47, WDR7, WDR77, WIPF1, WNK2, WWP2, WWTR1, XAF1, XBP1, XPNPEP1, XPO7, YAP1, YBX1, YKT6, ZBTB11, ZC3HAV1, ZCCHC12, ZCCHC18, ZDBF2, ZDHHC17, ZDHHC18, ZDHHC2, ZDHHC20, ZDHHC22, ZFAND3, ZFHX4, ZFP14, ZFP36L1, ZFP36L2, ZFTRAF1, ZIC5, ZMAT1, ZMAT4, ZMIZ1, ZMYM2, ZNF207, ZNF23, ZNF248, ZNF292, ZNF318, ZNF354B, ZNF383, ZNF420, ZNF483, ZNF496, ZNF563, ZNF566, ZNF654, ZNF7, ZNF711, ZNF804A, ZNF827, ZNRF2, ZRANB3, ZSCAN18, ZSWIM5, ZWILCH, ZWINT, ZXDB, ZYG11B

Column: Table1.XLSX-Input-Rat
Caption: Click here for additional data file
Genes (1306): AATF, ABCA2, ABCB1, ABCD2, ABCD3, ABCE1, ABCG1, ABCG2, ABHD14B, ABHD3, ABHD4, ABHD8, ACBD5, ACOT9, ACSF2, ACSL4, ACSM5, ACSS1, ACTN1, ACYP2, ADA, ADAMTS1, ADAP1, ADD3, ADI1, ADM, ADRB2, ADSL, AEBP1, AEN, AGAP1, AGFG1, AGL, AGRN, AHCY, AHCYL1, AHCYL2, AIMP1, AIMP2, AK2, AKAP12, AKAP19, AKAP6, ALCAM, ALDH16A1, ALDH18A1, ALDH1A2, ALDH6A1, ALDOC, ALG12, ANGPTL4, ANK2, ANKRD28, ANKRD49, ANO6, ANXA1, ANXA11, ANXA2, ANXA7, AP1S1, AP2S1, APBA2, APBB1, APBB2, APC2, APLN, APLNR, APOE, APPL2, APRT, AQP4, AR, ARAF, ARF1, ARF4, ARF6, ARFRP1, ARG1, ARHGAP11A, ARHGAP24, ARHGAP5, ARL11, ARMH4, ARNT2, ARPC1B, ARPC2, ARPC3, ARPC5, ASCC2, ASNS, ASPA, ASPNAT, ASRGL1, ASS1, ASTN1, ATF1, ATF4, ATIC, ATL1, ATL2, ATL3, ATP11A, ATP1A1, ATP1A2, ATP1A3, ATP1B1, ATP1B2, ATP2B2, ATP6V0E1, ATRN, ATRNL1, AUTS2, AXIN2, AXL, B3GALNT1, B3GNT2, BAALC, BACE1, BAG1, BAG3, BAX, BAZ1A, BCAN, BCS1L, BHLHE40, BHLHE41, BID, BIN1, BIN3, BIRC2, BMP4, BMPR1A, BNIP2, BOP1, BRSK1, BTBD2, BTBD3, BTG2, BUB3, BUD31, BZW1, C11orf87, C17orf75, C1QB, C1QC, C1QL1, C1S, C1orf198, C21orf91, C3, C6orf136, CA14, CACNB2, CAD, CADPS, CALCA, CALCOCO1, CALU, CAMK2G, CAMKK1, CAMTA1, CAPG, CAPN2, CARD19, CARHSP1, CARMIL1, CARS1, CAVIN2, CAVIN3, CBLB, CCDC127, CCDC80, CCDC92, CCN1, CCN2, CCND1, CCNG1, CCNG2, CCNI, CCPG1, CCT3, CCT4, CCT5, CCT6A, CD302, CD36, CD38, CD44, CD53, CD63, CD82, CD83, CD99L2, CDC42EP4, CDC42SE1, CDCA3, CDH10, CDH11, CDKN1B, CDO1, CEBPZ, CELSR2, CEND1, CENPK, CFAP20DC, CFAP410, CFH, CGNL1, CH25H, CHAC1, CHCHD10, CHD6, CHGB, CHID1, CHODL, CHPT1, CHST2, CHSY1, CIB2, CITED2, CLASP1, CLASP2, CLDN10, CLEC7A, CLIC1, CLIC2, CLIC4, CLN5, CLSTN1, CMBL, CMTM6, CMTM7, CNIH4, CNP, CNTF, CNTN1, COL1A1, COL1A2, COL3A1, COL4A1, COL4A2, COL4A5, COLEC12, COMT, COQ10B, COQ6, CORO1C, CORO6, CP, CPLX1, CPOX, CREB3, CREBL2, CREG1, CRELD2, CREM, CRYAB, CRYZL1, CSDC2, CSF3R, CSNK2A2, CST3, CSTB, CTH, CTNNAL1, CTSB, CTSF, CTSH, CTSS, CTSV, CTTN, CTTNBP2NL, CX3CL1, CYBA, CYP20A1, CYP26B1, CYP27A1, DAB2, DACT3, DBP, DCAF13, DCN, DCTPP1, DCUN1D4, DCUN1D5, DDAH1, DDIT4, DDR2, DDX21, DDX27, DDX31, DDX41, DDX49, DDX54, DENND2B, DENND5A, DGAT1, DGAT2, DGKA, DGKB, DGKG, DHPS, DHRS3, DHTKD1, DIP2A, DIPK1B, DIPK2A, DIXDC1, DKK3, DLGAP1, DNAAF9, DNAJA4, DNAJB11, DNAJB14, DNAJC2, DNAJC27, DNAJC3, DNAJC6, DNAL1, DNM1, DPAGT1, DPH3, DRAM2, DSCC1, DSTYK, DUSP1, DUSP15, DUSP6, DYNLL2, DYNLRB2, DYNLT1, E2F5, EAF1, EBNA1BP2, ECE1, ECH1, EDEM1, EDNRB, EEF1B2, EEF1D, EEF1E1, EEIG2, EFR3A, EGR1, EHD2, EHD4, EIF1AD, EIF1AY, EIF2B1, EIF2B3, EIF2S1, EIF2S2, EIF3B, EIF3C, EIF3D, EIF3G, EIF4A1, EIF4A2, EIF5A, ELAVL1, ELK3, ELMOD1, ELOA, ELOVL2, ELOVL4, ELOVL6, EMP1, ENC1, ENPP2, ENPP4, ENTPD3, ENTPD5, ENTREP3, ENY2, EPRS1, ERCC1, ERH, ERMN, ERRFI1, ESF1, ETF1, EVC, EVI2A, EXOSC4, EXOSC8, EXT1, EZH1, EZH2, EZR, F13A1, F3, FABP7, FADS1, FAH, FAIM2, FAM171B, FAM174C, FAM53B, FBL, FBLN1, FBLN2, FBXO21, FBXO22, FBXO3, FCGR3A, FDPS, FDX1, FERMT2, FEZ1, FGF12, FGF13, FGF9, FGFR1, FGFR3, FGL2, FHL3, FIBIN, FKBP1A, FKBP5, FLNC, FLOT1, FN1, FN3KRP, FNBP1, FNDC3B, FOS, FOXN3, FRMD5, FRMD8, FRS3, FRY, FTSJ3, FUNDC1, FXYD1, FXYD5, FXYD7, FYRD1, G3BP1, GAA, GAB1, GABARAPL2, GABBR1, GABRA2, GADD45A, GAL, GALM, GAP43, GAR1, GART, GAS2, GAS6, GBE1, GCH1, GCNT2, GDA, GDAP1, GGH, GINS4, GJA1, GJC2, GKAP1, GLIPR1, GLRB, GLS, GLUD1, GMFG, GMPS, GNAI1, GNAI3, GNL2, GNL3, GNPNAT1, GPD1, GPM6A, GPNMB, GPR146, GPR19, GPR34, GPR37, GPR37L1, GPR68, GPR84, GPRASP1, GPRASP2, GPRC5B, GPX1, GPX3, GRB14, GRHPR, GRIA3, GRIN2C, GRK6, GRM1, GRM3, GSPT1, GSTA3, GSTM5, GTF2A2, GUCY1B1, GULP1, H2AX, HAPLN2, HAPLN4, HAT1, HBB, HCFC2, HCN2, HEATR5A, HEBP1, HEXB, HEY1, HEY2, HHATL, HIBADH, HIF1A, HLA-DMA, HLA-DMB, HLA-E, HMGB2, HMOX1, HNRNPA1L2, HNRNPAB, HNRNPF, HOMER3, HOPX, HOXB5, HS2ST1, HS3ST1, HSPA1A, HSPB1, HSPB8, HTR2C, HYCC2, IARS1, ID4, IER3, IER5, IER5L, IFI30, IFITM2, IFNGR2, IFT80, IFT81, IGFBP2, IGFBP5, IL13RA1, IL17RA, IL1RAP, IL33, IMP4, IMPDH2, INA, INPP4A, IPO4, IPO5, IQGAP1, IQSEC3, ISOC1, ITGB1, ITGB2, ITM2B, ITM2C, ITPRID2, IWS1, JAM2, JPT1, JUN, KARS1, KATNA1, KCNA1, KCNAB1, KCND2, KCNS3, KCTD11, KCTD4, KDELR3, KDM6B, KHDRBS3, KIDINS220, KIF11, KITLG, KLF15, KLF6, KLHL23, KLHL24, KLHL27, KLHL4, KLHL7, KLHL8, KPNA2, KPNB1, KRCC1, LAMB2, LAMC1, LCP1, LDB2, LDHA, LDHB, LGALS3, LGI3, LGI4, LGMN, LHFPL2, LHFPL3, LIG1, LIMCH1, LINGO1, LITAF, LIX1, LMAN2, LMBRD1, LMCD1, LMNA, LMNB1, LMO4, LMTK1, LOX, LPAR6, LRATD1, LRIG3, LRP11, LRRC4B, LRRC4C, LRRC59, LRRFIP1, LRSAM1, LSAMP, LSM5, LSM7, LSM8, LTB, LTV1, LYAR, LYN, LYRM2, LYVE1, MAGEE1, MAGI2, MAGI3, MAGOH, MAL, MALL, MANBA, MAOB, MAP2, MAP2K3, MAP7D2, MAPK9, MAPKAPK3, MAPRE1, MAPT, MBD2, MBOAT2, MCAM, MCL1, MCM4, MCRS1, MDC1, MDFIC, MDM2, ME1, MEMO1, METRNL, MFSD6, MGAT2, MGLL, MGP, MGST1, MGST2, MINDY2, MLC1, MLX, MMD2, MMUT, MOBP, MOG, MOGS, MPHOSPH10, MPI, MPZL2, MRC1, MRPL12, MRPL17, MRPL24, MRPS18B, MRTO4, MSN, MT1E, MT1H, MT3, MTCH2, MTMR2, MTX1, MUSTN1, MYD88, MYH9, MYRIP, MYT1L, N4BP2L2, NACAD, NACC2, NALCN, NAP1L1, NAP1L2, NAP1L3, NAP1L5, NAV2, NCDN, NDP, NDRG1, NDRG2, NDRG4, NDUFAF4, NEBL, NECTIN3, NEFL, NEFM, NEK6, NEO1, NES, NET1, NFIA, NFIX, NFKBIA, NGDN, NHP2, NIBAN2, NINJ1, NIP7, NIPA2, NIPSNAP3B, NKIRAS1, NLK, NLN, NMD3, NME2, NME3, NME6, NMNAT1, NMT1, NNAT, NOC2L, NOCT, NOL3, NOLC1, NOP16, NOP2, NOP56, NOP58, NOPCHAP1, NOS1AP, NPDC1, NPHP1, NPM1, NPTX1, NPY, NQO2, NR3C1, NR3C2, NRCAM, NRXN1, NSF, NSUN2, NT5E, NTM, NTRK2, NUBP2, NUCKS1, NUDT12, NUDT9, NUP205, NUP35, NUP37, NUP62, NUP85, NUP88, NUP93, NUTF2, NXPH1, NXT1, OCLN, ODC1, OGFRL1, OGN, OLFML1, OLFML2A, OMD, OMG, OPCML, ORAI1, OSTC, OSTF1, OTUD1, OTULINL, P2RY12, P4HB, PA2G4, PABPC1, PABPC4, PACSIN1, PADI2, PAMR1, PANK1, PANX1, PAQR4, PAQR6, PBX3, PCBP3, PCDH18, PCDH19, PCDH20, PCDH7, PCDH8, PCDH9, PCGF5, PCLAF, PCNA, PCYOX1, PCYT2, PDCD11, PDCD4, PDCD6, PDGFRA, PDLIM1, PDPN, PDZRN3, PECR, PEG3, PELI2, PELO, PEX5L, PF4, PFKFB3, PFKM, PFN1, PGAM5, PGM5, PGRMC2, PGS1, PHB2, PHGDH, PHLPP1, PHYH, PICALM, PIGA, PIK3C2B, PIK3IP1, PIM3, PINK1, PIP4K2A, PITPNM1, PLCB1, PLCB4, PLCD1, PLCL1, PLEKHA6, PLEKHG3, PLEKHH1, PLPP1, PLPP3, PLPP5, PLS1, PM20D2, PMEPA1, PNKD, PNMA8B, PNO1, POLD2, POLR1E, POLR1F, POLR2D, POLR2F, PPIE, PPIL3, PPM1K, PPP1CA, PPP1R14A, PPP1R14B, PPP1R15A, PPP1R1A, PPP1R3C, PPP2R1B, PPP2R2B, PPP3CB, PPP4C, PPP4R2, PPRC1, PPT1, PPTC7, PRDX5, PRICKLE2, PRKACB, PRKAG2, PRKCE, PRMT1, PROCR, PROM1, PRPH, PRR13, PRRT1, PRSS23, PRXL2A, PSAT1, PSIP1, PSMA4, PSMA5, PSMB10, PSMB2, PSMB3, PSMB4, PSMC4, PSMD13, PSMD8, PSME2, PSME4, PSMG2, PSMG4, PSPC1, PSTPIP1, PTBP1, PTDSS2, PTGDS, PTGS2, PTN, PTPN12, PTPN2, PTPN4, PTPRC, PTPRD, PTPRS, PTPRZ1, PTRH2, PURG, PXDN, PXN, PYCARD, PYGB, PYGM, RAB3A, RAB40B, RAB5IF, RAB6B, RAB8B, RAC2, RACK1, RAD18, RAD23B, RAI1, RAI14, RAMP1, RAN, RAP1B, RAP2B, RAPGEF3, RAPGEF4, RAPGEF5, RARRES1, RARS1, RASGRP3, RASSF4, RBM3, RBM5, RBMS1, RBMS3, RCL1, RCN2, RDH10, REEP1, REV3L, REXO2, RFX4, RGS5, RGS7BP, RHOA, RHOC, RHOQ, RHPN2, RIC8A, RIDA, RIOK2, RIOK3, RIT2, RLBP1, RMND5B, RNASE4, RND2, RNF125, RNF128, RNF141, RNF180, RNF181, RNF182, RNLS, RNPS1, ROBO2, RPA3, RPL10A, RPL14, RPL15, RPL18, RPL18A, RPLP0, RPS15, RPS4Y1, RPSA, RRAGB, RRAS2, RSRP1, RUNDC3B, RUNX1T1, RUVBL2, S100A10, S100A11, S100A13, S100A6, S1PR1, S1PR5, SALL1, SALL2, SAMD9, SAR1A, SAT1, SATB1, SBNO2, SCAMP2, SCAMP4, SCG3, SCN4B, SCN7A, SDAD1, SDC3, SEC11A, SEC13, SEC24A, SEC61A1, SEC61B, SEC61G, SECISBP2L, SEL1L3, SELENOP, SEMA3C, SEMA5A, SERINC5, SERP1, SERPINB1, SERPINE2, SERPINI1, SESN1, SETD4, SF3B1, SF3B3, SF3B5, SFPQ, SFXN5, SGCA, SGCB, SGK1, SGPL1, SHANK2, SHMT2, SHROOM2, SIVA1, SLC12A5, SLC1A1, SLC22A5, SLC23A2, SLC24A2, SLC24A3, SLC25A10, SLC25A24, SLC25A39, SLC27A1, SLC30A7, SLC31A2, SLC35E3, SLC35E4, SLC38A1, SLC39A1, SLC3A1, SLC3A2, SLC41A2, SLC43A2, SLC4A4, SLC4A7, SLC5A11, SLC5A3, SLC5A7, SLC66A3, SLC6A1, SLC6A15, SLC6A20, SLC6A9, SLC7A11, SLC7A7, SLCO1C1, SLCO2B1, SLCO3A1, SLITRK1, SMAD7, SMARCA2, SMARCC2, SMN1, SNAP25, SNCG, SNN, SNRPB, SNRPC, SNRPF, SNRPG, SNU13, SNX7, SOAT1, SOCS5, SOD3, SORT1, SP110, SPAG5, SPARC, SPARCL1, SPOCK2, SPOCK3, SPRY2, SPTBN1, SQLE, SREBF1, SRGN, SRM, SRXN1, SSPN, SSR1, SSR2, SSR4, SSRP1, SSTR1, ST3GAL4, ST3GAL6, ST6GALNAC3, ST8SIA3, STAT3, STAU2, STEAP1, STEAP4, STIM1, STK10, STMN1, STMN2, STON2, STT3B, STXBP1, STXBP3, SURF4, SV2A, SV2B, SYNCRIP, SYNJ2BP, SYNM, SYPL1, SYT1, SYT11, SYT4, TAF10, TAF1D, TAF9, TAGLN2, TAGLN3, TBL3, TCEAL1, TCP1, TCP11L2, TES, TEX2, TEX261, TFPI2, TFRC, TGFB2, TGFB3, TGFBI, TGFBR1, TGM2, THBD, THBS2, THOC6, THRA, THRSP, THSD7A, THY1, TIFAB, TIMM13, TIMM8A, TIMP2, TIMP4, TLCD1, TLE4, TLR4, TM4SF1, TMBIM1, TMEFF1, TMEM100, TMEM106B, TMEM119, TMEM144, TMEM150C, TMEM163, TMEM176A, TMEM176B, TMEM229A, TMEM35A, TMEM43, TMEM47, TMEM50B, TMEM97, TMOD2, TMOD3, TMT1A, TNFRSF11B, TNFRSF12A, TNFRSF1A, TNIP2, TNR, TOB1, TOGARAM1, TOM1L2, TP53, TP53BP2, TPD52L1, TPP1, TRA2B, TRH, TRIB1, TRIM2, TRIM27, TRIM59, TRIP13, TRIR, TRMT1, TRMT61A, TSHZ1, TSPAN2, TSPAN7, TSPO, TSPYL4, TST, TTC13, TTC27, TTC3, TTC33, TTLL7, TTPAL, TTYH1, TUBB, TWF1, TWSG1, TXN, TXNDC16, TXNDC17, TXNRD1, TYROBP, TYW1, UBE2D3, UBL7, UCHL3, UCK2, UGT8, USP1, USP9X, UTP14A, UTP4, UTRN, VAMP1, VAMP5, VASP, VCAM1, VCAN, VGF, VIM, VRK1, VSNL1, VXN, WASF1, WDR1, WDR18, WDR36, WDR74, WDR77, WWC2, XDH, XTBD1, YARS1, YBX1, ZBTB20, ZBTB4, ZC3H6, ZDHHC2, ZDHHC20, ZDHHC9, ZFTRAF1, ZIC3, ZNF281, ZNF354C, ZNF423, ZNF462, ZNRD2, ZPR1, ZSCAN26, ZWILCH, ZYX
